Gene lists read by software from the paper's tables and supplementary files (Rummagene). Names were converted to human gene symbols, whatever the organism studied; row order is not kept.

Genes (285): ABCD4, ABHD1, ACKR4, ACSM3, ADA, ADAR, AK7, AKAP7, ANKFN1, ANKRD66, AP1S3, APOH, ARL13B, ARL5B, ARMC3, ASB13, ATF3, ATXN7L1, AVEN, AXDND1, B2M, BATF2, BCL2L14, BSPRY, BST2, C10orf67, C21orf91, C8orf89, CANT1, CASP1, CASP10, CBLL1, CBLN3, CCDC146, CCDC170, CCDC190, CCDC22, CCL2, CD2, CD47, CD86, CEP152, CEP162, CFAP126, CFAP276, CFAP299, CFAP73, CFAP95, CGAS, CHMP7, CHSY1, CIMIP1, CLIP1, CLMN, CMPK2, CNP, CORO1A, COXFA4L3, CTSS, CXCL10, CXCL11, DAXX, DCDC2B, DDX60, DHX58, DNAI4, DNAJA1, DNAJC7, DNER, DPF1, DRC1, DTX3L, DUSP29, DUSP4, DYNLT4, E2F2, EDN1, EIF2AK2, ELF1, EMP3, ENDOV, ENPP2, EPSTI1, ETV7, F11, FAM187A, FBXO15, FBXO39, FGL2, FKBP14, FOXS1, FRAT2, FRZB, FSTL1, FUNDC1, GADD45B, GBP2, GBP5, GHSR, GM2A, GNB4, GPR171, GRHL3, HERC5, HERC6, HES4, HK3, HKDC1, HSH2D, IDO1, IFI35, IFI44, IFI44L, IFI6, IFIH1, IFIT1, IFIT2, IFIT3, IFIT5, IFITM3, IFT22, IGF2BP2, IL6, IRF1, IRF7, IRF9, ISG15, ISG20, KHNYN, KIF19, LGALS3BP, LRRC18, LRRC34, LTBP2, LYL1, MACC1, MFSD12, MISP, MLLT11, MORN3, MOV10, MTMR8, MX1, MX2, MXD1, NCOA7, NDUFA5, NFKB2, NFKBIA, NFKBIE, NLRC5, NME9, NR4A3, NSD1, NT5C3A, NUPR1, NXPE3, OAS1, OAS2, OASL, ODAD2, OGFR, OLR1, OPTN, OR6N2, OTX1, PACRG, PARM1, PARP10, PARP12, PARP14, PARP9, PDCL2, PDE12, PHACTR2, PHF11, PLEKHA4, PLEKHA7, PLSCR1, PMAIP1, PML, PNPT1, PPA1, PPIL6, PPM1K, PPP4R4, PRKCG, PRR29, PRRG1, PRRG4, PSMB8, PSMB9, PTAFR, PTPN13, PXK, RASGEF1B, RBCK1, RBM43, REC8, RGS21, RHBDD1, RIGI, RIMS2, RIPK3, RLF, RNASEL, RND1, RNF19A, RNF19B, RRBP1, RSAD2, RSPH1, RSPH14, RTP4, SAMD9, SESN2, SETDB2, SETX, SGPP2, SH2B3, SHFL, SLC15A3, SLC25A28, SLC30A4, SLC6A9, SLC71A2, SLC9A2, SLCO2A1, SLFN11, SLITRK6, SMCHD1, SNX10, SOCS1, SOS1, SP110, SPAG6, SPATA18, SPATS2L, SPIDR, STAT1, STAT2, TAP1, TCHHL1, TEC, TENT5A, TIFA, TIMP1, TMEM106A, TMEM140, TMEM232, TMEM243, TNFAIP3, TNFRSF1B, TNFSF13B, TOR3A, TRAIP, TRANK1, TREX1, TRIM21, TRIM22, TRIM26, TRIM38, TSPAN19, TSPAN9, TTF2, TUBB4B, UBA7, UBE2L6, UBN2, UNC45B, USP18, VWA5A, WARS1, WDR38, WDR49, XAF1, YPEL4, ZBP1, ZBTB5, ZC3H12A, ZC3H12C, ZCWPW1, ZNF658, ZNFX1, ZSWIM2
Column: Table_2.xlsx-DEGs_ICV_33-hgnc_symbol
Caption: finding emerged when we segregated the data by temperature ( Supplementary Figure S1 , **Supplementary Table S2**)  DE genes identified during global analysis during either ICV or IDV infection among the different species during either 33°C or 37°C (FC ≥ 1.5, FDR ≤ 0.01)  Click here for additional data file

Genes (779): A2ML1, ABHD1, ABLIM2, ACADL, ACBD3, ACKR4, ACOD1, ACSBG1, ACSM3, ADAR, ADCY4, AFAP1L1, AGBL4, AGBL5, AHR, AK7, AK8, AKAP6, AKAP7, AKNA, ANKFN1, ANKRD13B, ANKRD37, ANKRD66, ANO3, ANTXR2, ANXA1, AP1M1, AP1S3, APOBEC1, APOBEC4, APOH, ARL10, ARL5B, ARMC3, ARMH4, ASAH1, ASAP3, ASB13, ASGR2, ASPNAT, ASS1, ATAD1, ATAD2, ATAD5, ATF3, ATG2B, ATG4A, ATP10B, ATP8B4, AVPI1, AXDND1, B2M, B3GALT2, B3GNT4, B4GALNT4, BAG2, BAMBI, BATF2, BBOF1, BCL2L14, BID, BIRC3, BRCA1, BSPRY, BST2, C10orf67, C16orf46, C1orf115, C1orf87, C2, C21orf91, C22orf23, C4A, C7orf57, C8orf89, CA8, CABCOCO1, CACHD1, CACNB1, CACNG6, CAMK1G, CANT1, CAPS2, CASP1, CASP10, CATIP, CBLN3, CBR3, CCDC146, CCDC160, CCDC170, CCDC175, CCDC190, CCDC40, CCDC6, CCDC78, CCDC89, CCL2, CCL5, CCL8, CCN3, CCN6, CD177, CD2, CD274, CD40, CD47, CD68, CD86, CDHR1, CDHR3, CDKL2, CDKL5, CEL, CENPU, CEP126, CEP152, CEP44, CEP72, CER1, CERKL, CETN2, CFAP126, CFAP141, CFAP144, CFAP161, CFAP221, CFAP251, CFAP276, CFAP299, CFAP43, CFAP44, CFAP46, CFAP52, CFAP58, CFAP61, CFAP65, CFAP70, CFAP73, CFAP90, CFAP95, CFAP96, CFAP99, CFP, CGAS, CGNL1, CHAC1, CHEK2, CHMP7, CHRNA9, CHST9, CHSY1, CIBAR2, CIMIP1, CIMIP2B, CIMIP2C, CIMIP6, CIP2A, CLDN8, CLEC7A, CLHC1, CLMP, CLRN3, CMPK2, CMTM8, CNGA1, CNIH4, CNP, COL21A1, COL6A1, CORO1A, COX18, COXFA4L3, CP, CPXM2, CRIP2, CSF3, CTSL, CTSO, CTSS, CWF19L2, CXCL10, CXCL11, CXXC5, DAPK2, DAPP1, DAXX, DBN1, DBP, DCDC1, DCDC2B, DCLRE1B, DDIAS, DDX60, DDX60L, DEPTOR, DHCR24, DHX58, DLEC1, DNAAF1, DNAAF11, DNAAF4, DNAH1, DNAH10, DNAH5, DNAH7, DNAH9, DNAI1, DNAI2, DNAI3, DNAI4, DNAJA1, DNAJA4, DNAJC7, DNALI1, DNER, DPEP2, DPF1, DRC1, DRC11, DRC12, DRC5, DRC7, DTHD1, DTX3L, DUSP4, DUSP5, DYNC2H1, DYNC2I2, DYNC2LI1, DYNLRB2, DYNLT4, DZANK1, DZIP1L, E2F2, ECM1, ECT2L, EDAR, EDN3, EEPD1, EFCAB12, EFCAB7, EFHC1, EGR1, EIF2AK2, ELF1, EML1, EMP1, ENDOV, ENO4, ENOSF1, ENPEP, ENPP2, ENTPD7, EPN3, EPSTI1, ERAP2, ERC2, EREG, ETV7, EXOC3L4, F11, F2R, FAM111A, FAM111B, FAM187A, FAM216B, FAM229B, FAM81B, FANK1, FAXDC2, FBLN7, FBXO15, FBXO17, FBXO36, FBXO39, FEZ1, FGFRL1, FGL2, FHAD1, FILIP1, FILIP1L, FKBP14, FLACC1, FOS, FOSB, FOSL1, FOXE1, FOXS1, FRMPD1, FRMPD2, FRZB, FSIP1, FUNDC1, GALNT18, GALNT5, GAS2L2, GATA6, GBP2, GBP5, GCNT3, GCSAM, GDF11, GDF15, GHSR, GINS3, GIPR, GLB1L2, GM2A, GNAL, GNB4, GPHB5, GPNMB, GPR171, GPR83, GPRC5A, GPRC5C, GRHL3, GRK3, GTPBP2, GXYLT2, GZMH, HAX1, HBEGF, HDAC11, HELLS, HELZ2, HERC5, HERC6, HES4, HES6, HFE, HKDC1, HLA-DRA, HMMR, HS1BP3, HS3ST6, HSDL1, HSH2D, ICAM1, ID1, ID3, IDO2, IFI27, IFI30, IFI35, IFI44, IFI44L, IFI6, IFIH1, IFIT1, IFIT2, IFIT3, IFIT5, IFITM1, IFITM3, IFT140, IFT172, IFT46, IKBKE, IL4I1, IL6, ILRUN, INPP1, INPP4B, IPO13, IQCH, IQCK, IRF1, IRF7, IRF8, IRF9, ISG15, ISG20, ITSN1, JAZF1, KCNK2, KCNMB4, KCNN2, KCNRG, KHNYN, KIAA2012, KIF19, KIF20B, KIF9, KLF12, KLHDC9, KLHL13, KNDC1, KNTC1, KPNA5, KRT20, LAMA4, LANCL3, LAX1, LDLRAD4, LGALS3BP, LGALS4, LIPH, LMNTD1, LMO2, LRRC10B, LRRC18, LRRC27, LRRC34, LRRC36, LRRC46, LRRC49, LRRC51, LRRC71, LRRC74B, LRRIQ1, LRRK2, LSM3, LTBP2, LY6D, LY6E, LY6G6C, LYAR, LYSMD1, MACC1, MACROD2, MAFF, MAGIX, MAL, MAP1A, MAP3K19, MAP3K6, MAPK10, MAPK15, MATN4, MAX, MCM5, MDH1B, MFSD12, MIS18A, MISP, MLC1, MLLT11, MMACHC, MMP28, MOK, MORN1, MORN2, MORN3, MOV10, MRAP2, MSMB, MSRB2, MT-CYB, MT-ND3, MT-ND4, MTO1, MX1, MX2, MXD1, MYC, MYCBP2, MYCBPAP, MYLK, NALCN, NBEA, NBN, NCMAP, NCOA7, NEK11, NEK5, NEURL3, NFKB2, NFKBIA, NHLRC3, NKX3-1, NLRC5, NME9, NMI, NOTCH4, NOXO1, NPW, NR4A1, NR4A3, NRP2, NSUN7, NT5C3A, NUPR1, NXPE3, NYAP1, OAS1, OAS2, OAS3, OASL, ODAD2, OGFOD1, OGFR, OLR1, OPTN, OR6N2, OTX1, PACRG, PAICS, PANX1, PAQR7, PARP10, PARP12, PARP14, PARP3, PARP9, PCLAF, PDCL2, PDE12, PDGFD, PENK, PGLYRP2, PHACTR3, PHC3, PHF11, PHKA2, PIERCE1, PKD2L1, PLA2G4A, PLA2R1, PLEKHA4, PLEKHA7, PLK2, PLK3, PLPPR3, PLSCR1, PMAIP1, PML, PNPLA7, PNPT1, POLN, PORCN, PPA1, PPARG, PPCDC, PPIL6, PPM1K, PPP1R42, PRCP, PRDM1, PRDX6, PRKCG, PROM1, PRR29, PRR5L, PRRG1, PRRG4, PRSS23, PSMA5, PSMA6, PSMB8, PSMB9, PSME1, PSME2, PSMF1, PSRC1, PTPRB, PTPRZ1, PXK, QPCT, RAD51AP1, RAMP2, RASGRP1, RBCK1, REC8, RFESD, RFX5, RGS22, RGS4, RHBDD1, RHBDL3, RHEBL1, RIGI, RIMS2, RIPOR3, RLN3, RNASEL, RND1, RND3, RNF19B, ROPN1L, RPGRIP1L, RSAD2, RSPH1, RSPH14, RSPH9, RTKN2, RTN2, RTP4, RYR2, S100A12, S100A8, SAMD9, SAXO2, SCEL, SCN9A, SCNN1G, SDC2, SELENBP1, SEMA3A, SEMA3D, SERPINB9, SERPING1, SESN2, SETDB2, SETX, SGCE, SGPP2, SHFL, SHISAL2A, SHLD2, SLC13A2, SLC15A3, SLC16A12, SLC16A2, SLC23A1, SLC24A1, SLC25A14, SLC25A19, SLC25A23, SLC25A28, SLC27A2, SLC29A4, SLC2A12, SLC2A6, SLC30A4, SLC34A2, SLC37A2, SLC39A2, SLC40A1, SLC41A1, SLC71A2, SLC8A1, SLC8A3, SLC9A2, SLCO4A1, SLFN11, SLITRK6, SMCHD1, SMO, SMTNL2, SNTN, SNX10, SNX11, SNX6, SOCS1, SORCS2, SOWAHA, SP110, SP140L, SPA17, SPACA9, SPAG16, SPAG6, SPATA18, SPATA4, SPATA6, SPATA6L, SPATS2L, SPEF2, SPHKAP, SPIDR, SPMIP6, ST3GAL4, ST8SIA1, ST8SIA4, STAT1, STAT2, STEAP3, STING1, STK17A, STK33, STN1, STX11, STX19, STXBP1, SYDE2, SYNGAP1, SYNPO, TAF4B, TAP1, TAT, TCIRG1, TEC, TEX30, TGM5, THEMIS2, THY1, TIFA, TIMP1, TIMP4, TIPE1, TLE4, TM7SF3, TMEM106A, TMEM107, TMEM123, TMEM140, TMEM212, TMEM231, TMEM232, TMEM243, TMIGD1, TNFAIP3, TNFRSF1B, TNFSF13B, TNFSF9, TNIP3, TNNI2, TONSL, TOR3A, TPMT, TPPP, TPPP3, TRAFD1, TRAIP, TRANK1, TREX1, TRIM14, TRIM21, TRIM22, TRIM25, TRIM26, TRIM34, TRIM38, TRIM47, TSNAXIP1, TSPAN19, TSPAN5, TTC1, TTC12, TTC21A, TTC29, TTC9, TTF2, UBA7, UBD, UBE2L6, UBE2U, UBXN10, UBXN11, UMPS, UNC45B, UNC5C, UNC93B1, UPK2, USP18, USP37, VCAM1, VWA3A, VWA3B, VWA5A, WARS1, WAS, WDR38, WDR49, WDR76, WIPF3, XAF1, XDH, XPO7, YPEL4, ZBBX, ZBED1, ZBP1, ZBTB22, ZC3HAV1, ZCCHC2, ZCWPW1, ZFAND2A, ZGRF1, ZHX3, ZMYND10, ZMYND12, ZNF570, ZNFX1, ZPBP2, ZSWIM2
Column: Table_2.xlsx-DEGs_ICV_37-hgnc_symbol

Genes (39): ACKR4, CFAP95, CRISPLD2, CXCL10, DTX3L, DUSP1, DUSP5, EGR1, EIF2AK2, EPSTI1, FOS, FOXS1, HELZ2, HERC6, HIVEP2, HSH2D, IFI44L, IFI6, IFIT1, IFIT3, IRAK3, ISG15, LAT2, MX1, MX2, NR4A1, OAS1, PRKAR2A, RASD1, RSAD2, TEX14, TNFSF10, TRMT44, USP18, XAF1, ZBP1, ZFP36, ZNF154, ZNF606
Column: Table_2.xlsx-DEGs_IDV_33-hgnc_symbol

Genes (260): ABHD1, ACSM3, ADAR, ADGRG7, AK7, AK8, ANKFN1, ANKRD13B, ANKRD42, ANKRD45, ANKRD66, ANO3, APOBEC4, ARHGAP28, ARMC3, ASPNAT, ATF3, ATP8B4, BATF2, BBOF1, BMX, BST2, C1R, C1orf87, C2, CASP1, CCDC146, CCDC170, CCDC33, CCDC78, CD164L2, CD24, CD274, CD86, CDHR3, CDKL2, CDKN2AIP, CEP126, CERKL, CFAP126, CFAP141, CFAP144, CFAP263, CFAP43, CFAP44, CFAP46, CFAP65, CFAP73, CFAP77, CFAP90, CFAP95, CFAP96, CIBAR2, CIMIP1, CIMIP2B, CIMIP2C, CMPK2, CNP, COL4A1, CORO1A, CPXM2, CXCL10, CXCL11, DCDC2B, DDX60, DHX58, DNAAF11, DNAAF4, DNAAF6, DNAH1, DNAH5, DNAH7, DNAH9, DNAI1, DNAI3, DNAI4, DPEP2, DPF1, DRC12, DRC5, DSC2, DTHD1, DTX3L, DUSP5, DYNC2H1, DYNLT4, DZIP1L, ECT2L, EGR1, EIF2AK2, ENDOV, ENO4, ENPP2, EPSTI1, ERAP2, ETV7, F11, FAM111B, FAM161A, FAM216B, FAM229B, FAM81B, FBLN7, FBXO15, FBXO39, FHAD1, FILIP1, FLACC1, FOS, FOSB, FOXS1, FSIP1, GBP2, GBP5, GXYLT2, HERC5, HERC6, HES4, HMOX1, HOATZ, HPSE, HSH2D, IDO1, IDO2, IFI27, IFI44, IFI44L, IFI6, IFIH1, IFIT1, IFIT2, IFIT3, IFIT5, IFITM1, IRF7, IRF9, ISG15, ISG20, KIAA2012, KLHL13, LAYN, LDLRAD1, LGALS3BP, LMNTD1, LRRC34, LRRC71, LRRIQ1, LY6E, MACROD2, MAPK10, MDH1B, MMP28, MOK, MORN3, MSMB, MSRB2, MX1, MX2, MYCBPAP, NEK11, NEURL1, NLRC5, NME9, NR4A1, NR4A2, NSUN7, OAS1, OAS2, OASL, ODAD2, OSBP, PACRG, PARP12, PARP14, PARP9, PIH1D2, PLA2R1, PLEKHA4, PLEKHG4, PNPT1, PODNL1, POLN, PPA1, PPIL6, PPP1R42, PRR29, PSMB8, PSMB9, RAB8B, RASD1, RASL11A, RGS22, RIBC2, RIGI, RND1, ROPN1L, RSAD2, RSPH14, RTP4, SAMD9, SESN2, SETX, SLCO1A2, SLFN11, SMAD3, SNTN, SP110, SP140L, SPA17, SPAG6, SPATA18, SPATA6L, SPEF2, SPMIP6, SRCIN1, STAT1, STAT2, STK33, SYNPO, TAP1, TDP1, TEX14, TIFA, TMEM106A, TMEM140, TMEM212, TNFRSF1B, TNFSF13B, TPM2, TRANK1, TREX1, TRIB1, TRIM22, TRIM38, TSPAN19, TTC12, TTC21A, UBA7, UBE2L6, UBXN10, UFSP2, UNC45B, USP18, VWA3A, VWA3B, WARS1, WDR38, WDR72, WIPF3, XAF1, ZBBX, ZBP1, ZFP36, ZKSCAN2, ZMYND12, ZNF383, ZNF385D, ZNF488, ZNFX1, ZSWIM2
Column: Table_2.xlsx-DEGs_IDV_37-hgnc_symbol

Genes (689): ABCA7, ABCD3, ABCF1, ABLIM1, ABRACL, ACIN1, ACO2, ACTG1, ACTR2, ADAP1, ADAR, ADNP2, AHNAK, AIMP2, AK1, AKAP1, AKAP13, AKAP8L, AKR1C3, ALKBH7, ANAPC5, ANKRD18A, ANKRD28, ANKRD36B, AP3D1, APC, APOL1, APOL2, APOL6, ARF1, ARHGDIA, ARID5A, ARIH2, ARL6IP5, ARLN, ARPC3, ARPC5, ATF4, ATN1, ATP13A1, ATP13A3, ATP5F1C, ATP5MC3, ATP6V0B, ATP6V0D1, ATP6V1H, ATRAID, ATRN, ATXN1, ATXN2L, AVIL, AZIN1, BAD, BAG1, BAZ1B, BAZ2A, BBLN, BECN1, BEST4, BFSP1, BIK, BLCAP, BRD2, BRK1, BSG, BST2, BUD31, BZW2, C12orf57, C1QBP, C1orf122, C1orf174, C1orf56, C9orf72, CACTIN, CALD1, CALM1, CAMSAP2, CAPRIN1, CARS2, CASP3, CATIP, CBX3, CCDC160, CCDC80, CCDC85B, CCL5, CCN1, CCN2, CCND3, CCNI, CD151, CD164, CD2AP, CD38, CD99, CDC37L1, CDC42EP3, CDC50A, CELF1, CENPB, CEP104, CEP15, CERS4, CERS6, CFAP157, CFB, CHCHD2, CHD4, CHD7, CHMP2B, CHP1, CITED2, CLDN3, CLDN4, CLHC1, CLIP4, CLK1, CMC1, CMIP, CMPK2, CNNM4, CNOT11, CNOT7, COMP, COPB2, COX6C, CPNE2, CROCC, CSDE1, CSNK1G2, CSRP1, CST3, CTCF, CTSH, CUEDC2, CXCL10, CXCL11, CXorf38, CYBA, DBI, DCXR, DDX17, DDX23, DDX27, DDX5, DDX6, DDX60, DDX60L, DGCR2, DHCR24, DHX30, DHX58, DLEC1, DNAH3, DNAJA1, DNAJB4, DNAJC14, DNAJC21, DOC2A, DRC3, DRC4, DSTN, DTX2, DTX3L, DUSP1, DUSP23, DUSP5, DYNC1LI2, DYNC2I1, ECE1, ECHDC2, ECHS1, ECSIT, EDF1, EEF1A1, EEF1D, EFHB, EFHC1, EGFR, EIF2AK2, EIF3F, EIF4A2, EIF4G2, EIF5, ELOVL1, ELOVL5, ENC1, ENSA, ENTPD6, EPG5, EPS15, EPSTI1, ERMP1, ESRRA, ETV6, EWSR1, EXPH5, EYA2, EZR, FAM117A, FBXO15, FER, FH, FKBP9, FNBP4, FOS, FOXC1, FTH1, FTO, FUBP1, FUT3, GABARAPL2, GADD45GIP1, GALNS, GBP1, GDA, GFUS, GGNBP2, GLUL, GNG12, GNL3L, GOLM2, GOSR1, GPRC5C, GPX1, GPX4, GSPT1, GSR, GSTP1, GTF2F1, GXYLT2, H1-2, H2AX, HELZ, HELZ2, HERC5, HERC6, HES4, HIF1A, HIPK2, HLA-B, HLA-C, HMG20B, HMGN1, HMGXB3, HNF1B, HNRNPA2B1, HNRNPAB, HNRNPDL, HP1BP3, HRK, HSH2D, HSPD1, HSPG2, HSPH1, IFFO2, IFI16, IFI27, IFI35, IFI44, IFI44L, IFI6, IFIH1, IFIT1, IFIT2, IFIT3, IFITM1, IFITM3, IFT172, ILF3, ILRUN, INO80D, INPP4B, INPP5E, IQGAP1, IRF7, IRX2, IRX5, ISG15, ISG20, JKAMP, JUNB, JUND, KCNK5, KDM4B, KDM6B, KHDRBS1, KHSRP, KIAA0513, KLF6, KMT2D, KMT5A, KNOP1, KRT19, KRT8, LAMA5, LAMP1, LAMP3, LAMTOR1, LAP3, LEPROT, LGALS3BP, LGALS9, LIF, LIMD1, LIMK1, LMF1, LMNA, LOC122513141, LRATD1, LRRC8E, LTBP3, LY6E, LYZ, M6PR, MAFG, MAP1B, MAP3K2, MAP4K5, MARCHF7, MDH2, MDK, ME2, METRN, MFAP1, MFGE8, MFSD6, MGST1, MID1, MIPEP, MISP, MMP15, MNAT1, MORF4L2, MPC1, MPHOSPH10, MRPL14, MRPL21, MRPL28, MSH6, MSI2, MTF1, MTMR2, MTOR, MTPN, MUC16, MUC4, MX1, MX2, MYL12A, MYO1D, MYSM1, N4BP1, NAPRT, NAV2, NAXD, NCOA3, NEU1, NFIC, NFIX, NFKBIZ, NFYC, NINJ1, NKX2-1, NOL7, NONO, NOXRED1, NPEPPS, NPTN, NR2F2, NUB1, NUFIP2, OAS1, OAS2, OAS3, OASL, OAZ1, OGFR, OPTN, PABPC1, PABPN1, PACS2, PAFAH2, PALS2, PARP10, PARP12, PARP14, PARP9, PCDH7, PCDHAC1, PCLO, PCSK5, PDCD11, PDLIM7, PDPK1, PDXDC1, PEBP1, PEX14, PFDN5, PHLDA3, PICK1, PIGC, PIM3, PIP5K1C, PKN2, PLAG1, PLEKHA1, PLIN3, PLK2, PLPBP, PLS3, PLSCR1, PLXNB1, PNPLA2, PPDPF, PPFIA1, PPM1H, PPP1R15B, PPP1R16A, PPP2R5B, PPWD1, PRDX1, PRDX5, PRKAR1A, PRMT1, PRRC2A, PRRC2C, PRSS22, PSMA5, PSMA7, PSMC5, PSMD1, PSMD2, PSME1, PSME4, PTMA, PTPN3, QSOX1, QTRT1, RAB12, RAB14, RAB1B, RAB28, RAB32, RABEP2, RABL2B, RAD23A, RAD9A, RALY, RANBP2, RASSF1, RBBP4, RBBP7, RBL2, RBM42, RBMX, REEP3, RFC1, RGL1, RHBDD2, RHOB, RIGI, RNASEH1, RNASEL, RND3, RNF130, RNF145, RNF185, RNF6, RNF7, RPL13A, RPL18A, RPL19, RPL29, RPL3, RPL32, RPL37, RPL37A, RPL41, RPL5, RPL7A, RPL8, RPLP0, RPLP1, RPRD2, RPS12, RPS18, RPS19BP1, RPS3, RPS4X, RPS5, RPS6, RPS8, RPSA, RRAGC, RRBP1, RSAD2, RSRP1, RTF1, RTN3, S100A10, S100A14, S1PR3, SACK1E, SAMD4B, SAMD8, SAMD9, SAMD9L, SARS1, SBNO1, SBNO2, SCAF1, SCARB2, SCPEP1, SCRIB, SEC13, SEC31A, SECISBP2L, SELENOP, SEPTIN2, SERINC3, SETD3, SETX, SF3B2, SF3B4, SFPQ, SGK1, SGSM2, SH3BP5, SHFL, SHISA5, SHMT2, SIX1, SLC12A9, SLC16A1, SLC20A1, SLC25A10, SLC25A29, SLC25A5, SLC34A2, SLC35A2, SLC41A1, SLC4A1AP, SLC5A3, SLC5A5, SLC67A1, SLC75A1, SLC7A1, SLC9A1, SLC9D1, SLK, SMAP2, SMARCA4, SMIM15, SNX6, SOCS1, SOCS7, SOD1, SORBS3, SOX4, SP100, SP110, SPECC1, SPINT2, SPOCD1, SPOP, SRD5A3, SREBF1, SRP54, SRP9, SRRM2, SRSF2, SS18, SSR4, ST14, ST6GAL1, STAP2, STAT1, STAT2, STK33, STOML2, STT3A, STX10, STXBP2, SUCO, SUSD6, SYPL1, TAF6L, TAGLN, TAGLN2, TAOK1, TAOK2, TAP1, TBL1XR1, TCEAL3, TCEAL4, TCIRG1, TCN1, TCTN1, TECR, TEKT2, TET2, TFG, TFPI2, THAP11, THAP4, THRAP3, TIMM44, TM9SF2, TMBIM6, TMED2, TMEM123, TMEM131, TMEM132A, TMEM140, TMEM161A, TMEM248, TMEM259, TMEM38A, TMEM59, TNFRSF10B, TNFRSF10D, TNIK, TOB1, TPI1, TPM3, TPRG1L, TPT1, TRAF4, TRIB1, TRIM14, TRIM2, TRIM33, TRIM69, TRIM8, TRIR, TRNP1, TSC22D1, TSPAN15, TSPAN3, TSPO, TTC14, TUBA1A, TUBA1C, TUBB6, TXNIP, TXNRD1, UACA, UBAC2, UBC, UBE2I, UBE2L6, UBL5, UBR4, UBR5, UHMK1, UPK1B, UQCR11, USP54, UTP3, VAPB, VEZF1, VWA3A, WARS1, WASHC2C, WASL, WDR38, WIPI2, WNT9A, WRAP53, WSB1, XAF1, XPO1, XRN1, YIPF5, ZC3H4, ZDHHC14, ZDHHC16, ZDHHC9, ZFAND5, ZFP82, ZFPL1, ZNF132, ZNF524, ZNF587B, ZNF605, ZNHIT1, ZSWIM3
Column: Table_4.xlsx-sig_res_LRT_hsapiens-ensembl_gene_id; Table_4.xlsx-sig_res_LRT_hsapiens-target
Caption: and 199 DE genes for human, swine, and bovine, respectively (FDR ≤ 0.01) ( **Supplementary Table S4**)  DE genes identified for each individual host-species during ICV and IDV infection (Likelihood ratio test (LRT) , FDR ≤ 0.01)  Click here for additional data file

Genes (694): ABCA7, ABCD3, ABCF1, ABLIM1, ABRACL, ACIN1, ACO2, ACTG1, ACTR2, ADAP1, ADAR, ADNP2, AHNAK, AIMP2, AK1, AKAP1, AKAP13, AKAP8L, AKR1C3, ALKBH7, ANAPC5, ANKRD18A, ANKRD28, ANKRD36B, AP3D1, APC, APOL1, APOL2, APOL6, ARF1, ARHGDIA, ARID5A, ARIH2, ARL6IP5, ARLN, ARPC3, ARPC5, ATF4, ATN1, ATP13A1, ATP13A3, ATP5F1C, ATP5MC3, ATP6V0B, ATP6V0D1, ATP6V1H, ATRAID, ATRN, ATXN1, ATXN2L, AVIL, AZIN1, BAD, BAG1, BAZ1B, BAZ2A, BBLN, BECN1, BEST4, BFSP1, BIK, BLCAP, BRD2, BRK1, BSG, BST2, BUD31, BZW2, C12orf57, C1QBP, C1orf122, C1orf174, C1orf56, C9orf72, CACTIN, CALD1, CALM1, CAMSAP2, CAPRIN1, CARS2, CASP3, CATIP, CBX3, CCDC160, CCDC80, CCDC85B, CCL5, CCN1, CCN2, CCND3, CCNI, CD151, CD164, CD2AP, CD38, CD99, CDC37L1, CDC42EP3, CDC50A, CELF1, CENPB, CEP104, CEP15, CERS4, CERS6, CFAP157, CFB, CHCHD2, CHD4, CHD7, CHMP2B, CHP1, CITED2, CLDN3, CLDN4, CLHC1, CLIP4, CLK1, CMC1, CMIP, CMPK2, CNNM4, CNOT11, CNOT7, COMP, COPB2, COX6C, CPNE2, CROCC, CSDE1, CSNK1G2, CSRP1, CST3, CTCF, CTSH, CUEDC2, CXCL10, CXCL11, CXorf38, CYBA, DBI, DCXR, DDX17, DDX23, DDX27, DDX5, DDX6, DDX60, DDX60L, DGCR2, DHCR24, DHX30, DHX58, DLEC1, DNAH3, DNAJA1, DNAJB4, DNAJC14, DNAJC21, DOC2A, DRC3, DRC4, DSTN, DTX2, DTX3L, DUSP1, DUSP23, DUSP5, DYNC1LI2, DYNC2I1, ECE1, ECHDC2, ECHS1, ECSIT, EDF1, EEF1A1, EEF1D, EFHB, EFHC1, EGFR, EIF2AK2, EIF3F, EIF4A2, EIF4G2, EIF5, ELOVL1, ELOVL5, ENC1, ENSA, ENTPD6, EPG5, EPS15, EPSTI1, ERMP1, ESRRA, ETV6, EWSR1, EXPH5, EYA2, EZR, FAM117A, FBXO15, FER, FH, FKBP9, FNBP4, FOS, FOXC1, FTH1, FTO, FUBP1, FUT3, GABARAPL2, GADD45GIP1, GALNS, GBP1, GDA, GFUS, GGNBP2, GLUL, GNG12, GNL3L, GOLM2, GOSR1, GPRC5C, GPX1, GPX4, GSPT1, GSR, GSTP1, GTF2F1, GXYLT2, H1-2, H2AX, HELZ, HELZ2, HERC5, HERC6, HES4, HIF1A, HIPK2, HLA-B, HLA-C, HMG20B, HMGN1, HMGXB3, HNF1B, HNRNPA2B1, HNRNPAB, HNRNPDL, HP1BP3, HRK, HSH2D, HSPD1, HSPG2, HSPH1, IFFO2, IFI16, IFI27, IFI35, IFI44, IFI44L, IFI6, IFIH1, IFIT1, IFIT2, IFIT3, IFITM1, IFITM3, IFT172, ILF3, ILRUN, INO80D, INPP4B, INPP5E, IQGAP1, IRF7, IRX2, IRX5, ISG15, ISG20, JKAMP, JUNB, JUND, KCNK5, KDM4B, KDM6B, KHDRBS1, KHSRP, KIAA0513, KLF6, KMT2D, KMT5A, KNOP1, KRT19, KRT8, LAMA5, LAMP1, LAMP3, LAMTOR1, LAP3, LEPROT, LGALS3BP, LGALS9, LIF, LIMD1, LIMK1, LMF1, LMNA, LRATD1, LRRC8E, LTBP3, LY6E, LYZ, M6PR, MAFG, MAP1B, MAP3K2, MAP4K5, MARCHF7, MDH2, MDK, ME2, METRN, MFAP1, MFGE8, MFSD6, MGST1, MID1, MIPEP, MISP, MMP15, MNAT1, MORF4L2, MPC1, MPHOSPH10, MRPL14, MRPL21, MRPL28, MSH6, MSI2, MT-ATP8, MT-CO2, MT-ND2, MT-ND4L, MT-ND5, MTF1, MTMR2, MTOR, MTPN, MUC16, MUC4, MX1, MX2, MYL12A, MYO1D, MYSM1, N4BP1, NAPRT, NAV2, NAXD, NBL1, NCOA3, NEU1, NFIC, NFIX, NFKBIZ, NFYC, NINJ1, NKX2-1, NOL7, NONO, NOXRED1, NPEPPS, NPTN, NR2F2, NUB1, NUFIP2, OAS1, OAS2, OAS3, OASL, OAZ1, OGFR, OPTN, PABPC1, PABPN1, PACS2, PAFAH2, PALS2, PARP10, PARP12, PARP14, PARP9, PCDH7, PCDHAC1, PCLO, PCSK5, PDCD11, PDLIM7, PDPK1, PDXDC1, PEBP1, PEX14, PFDN5, PHLDA3, PICK1, PIGC, PIM3, PIP5K1C, PKN2, PLAG1, PLEKHA1, PLIN3, PLK2, PLPBP, PLS3, PLSCR1, PLXNB1, PNPLA2, PPDPF, PPFIA1, PPM1H, PPP1R15B, PPP1R16A, PPP2R5B, PPWD1, PRDX1, PRDX5, PRKAR1A, PRMT1, PRRC2A, PRRC2C, PRSS22, PSMA5, PSMA7, PSMC5, PSMD1, PSMD2, PSME1, PSME4, PTMA, PTPN3, QSOX1, QTRT1, RAB12, RAB14, RAB1B, RAB28, RAB32, RABEP2, RABL2B, RAD23A, RAD9A, RALY, RANBP2, RASSF1, RBBP4, RBBP7, RBL2, RBM42, RBMX, REEP3, RFC1, RGL1, RHBDD2, RHOB, RIGI, RNASEH1, RNASEL, RND3, RNF130, RNF145, RNF185, RNF6, RNF7, RPL13A, RPL18A, RPL19, RPL29, RPL3, RPL32, RPL37, RPL37A, RPL41, RPL5, RPL7A, RPL8, RPLP0, RPLP1, RPRD2, RPS12, RPS18, RPS19BP1, RPS3, RPS4X, RPS5, RPS6, RPS8, RPSA, RRAGC, RRBP1, RSAD2, RSRP1, RTF1, RTN3, S100A10, S100A14, S1PR3, SACK1E, SAMD4B, SAMD8, SAMD9, SAMD9L, SARS1, SBNO1, SBNO2, SCAF1, SCARB2, SCPEP1, SCRIB, SEC13, SEC31A, SECISBP2L, SELENOP, SEPTIN2, SERINC3, SETD3, SETX, SF3B2, SF3B4, SFPQ, SGK1, SGSM2, SH3BP5, SHFL, SHISA5, SHMT2, SIX1, SLC12A9, SLC16A1, SLC20A1, SLC25A10, SLC25A29, SLC25A5, SLC34A2, SLC35A2, SLC41A1, SLC4A1AP, SLC5A3, SLC5A5, SLC67A1, SLC75A1, SLC7A1, SLC9A1, SLC9D1, SLK, SMAP2, SMARCA4, SMIM15, SNX6, SOCS1, SOCS7, SOD1, SORBS3, SOX4, SP100, SP110, SPECC1, SPINT2, SPOCD1, SPOP, SRD5A3, SREBF1, SRP54, SRP9, SRRM2, SRSF2, SS18, SSR4, ST14, ST6GAL1, STAP2, STAT1, STAT2, STK33, STOML2, STT3A, STX10, STXBP2, SUCO, SUSD6, SYPL1, TAF6L, TAGLN, TAGLN2, TAOK1, TAOK2, TAP1, TBL1XR1, TCEAL3, TCEAL4, TCIRG1, TCN1, TCTN1, TECR, TEKT2, TET2, TFG, TFPI2, THAP11, THAP4, THRAP3, TIMM44, TM9SF2, TMBIM6, TMED2, TMEM123, TMEM131, TMEM132A, TMEM140, TMEM161A, TMEM248, TMEM259, TMEM38A, TMEM59, TNFRSF10B, TNFRSF10D, TNIK, TOB1, TPI1, TPM3, TPRG1L, TPT1, TRAF4, TRIB1, TRIM14, TRIM2, TRIM33, TRIM69, TRIM8, TRIR, TRNP1, TSC22D1, TSPAN15, TSPAN3, TSPO, TTC14, TUBA1A, TUBA1C, TUBB6, TXNIP, TXNRD1, UACA, UBAC2, UBC, UBE2I, UBE2L6, UBL5, UBR4, UBR5, UHMK1, UPK1B, UQCR11, USP54, UTP3, VAPB, VEZF1, VWA3A, WARS1, WASHC2C, WASL, WDR38, WIPI2, WNT9A, WRAP53, WSB1, XAF1, XPO1, XRN1, YIPF5, ZC3H4, ZDHHC14, ZDHHC16, ZDHHC9, ZFAND5, ZFP82, ZFPL1, ZNF132, ZNF524, ZNF587B, ZNF605, ZNHIT1, ZSWIM3
Column: Table_4.xlsx-sig_res_LRT_hsapiens-hgnc_symbol

Paper: PMC9437644 (part 1 of 2)
